Paper: PMC11610157
Gene lists read by software from the paper's tables and supplementary files (Rummagene). Names were converted to human gene symbols, whatever the organism studied; row order is not kept.

Column: JCMM-28-e70181.nxml-TABLE_1-Primers
Genes (6): GAPDH EZH2 GPX8 COL3A1 CENPA SRPX2
